Paper: PMC2895886
Source: Rummagene, which extracts columns of genes from supplementary tables. Genes are given as human symbols even where the study used another organism, and not in the table's order.

Column: 221_2009_Article_2093.nxml--Unnamed_5
Caption: For all contrasts, we report regions that survive a threshold of p < 0.00**1**  Main effects of block designEBAFBAMTGITGIPSSPLACCS1MOG
Genes (5): MOG SGPL1 PSMD1 PRSS3 FBXO3
